Source: Rummagene, which extracts columns of genes from supplementary tables. Genes are given as human symbols even where the study used another organism, and not in the table's order.

Genes (2456): AAAS AAGAB AAK1 AATF ABCC1 ABCC4 ABCF1 ABI1 ABI2 ABL1 ABL2 ABLIM1 ABRAXAS1 ACACA ACAP1 ACAP2 ACCS ACD ACIN1 ACLY ACSS2 ACTL6A ACTR8 ADAM22 ADAMTS17 ADAR ADD1 ADD2 ADD3 ADGRL2 ADNP ADRM1 ADSL AEBP2 AFAP1 AFDN AFF2 AFF4 AFTPH AGAP1 AGFG1 AGPS AHCTF1 AHDC1 AHNAK AHSA1 AIFM1 AIMP2 AKAP11 AKAP12 AKAP13 AKAP17A AKAP5 AKAP8 AKAP8L AKAP9 AKIRIN2 AKT1 AKT1S1 AKT2 AKTIP ALDH9A1 ALDOA ALG3 ALKBH5 ALMS1 ALS2 ALYREF AMFR AMOT AMOTL1 AMOTL2 AMPD2 ANAPC1 ANAPC2 ANAPC4 ANK1 ANK2 ANK3 ANKHD1 ANKRD11 ANKRD13C ANKRD13D ANKRD17 ANKRD26 ANKRD54 ANKS1A ANKS6 ANLN ANP32A ANP32B ANXA1 AP3B1 AP3D1 APC APEH API5 APIP APPL1 APTX ARAF ARAP1 ARFGAP1 ARFGAP2 ARFGAP3 ARFGEF2 ARGLU1 ARHGAP1 ARHGAP12 ARHGAP17 ARHGAP18 ARHGAP21 ARHGAP29 ARHGAP32 ARHGAP35 ARHGAP39 ARHGAP5 ARHGDIA ARHGEF10 ARHGEF11 ARHGEF12 ARHGEF16 ARHGEF17 ARHGEF18 ARHGEF2 ARHGEF26 ARHGEF40 ARHGEF5 ARHGEF6 ARHGEF7 ARID1A ARID1B ARID3A ARID4A ARID4B ARK2N ARL6IP4 ARMC1 ARNT ARPP19 ARRB1 ARVCF ASAP1 ASAP2 ASCC2 ASCC3 ASF1A ASMTL ASPH ASPM ASPSCR1 ATAD2 ATAD3B ATAT1 ATF2 ATF4 ATF7 ATF7IP ATG16L1 ATG2A ATG9A ATL1 ATL2 ATN1 ATP11B ATP13A1 ATP13A3 ATP1A1 ATP2A2 ATP2B1 ATP2B4 ATP5F1B ATR ATRIP ATRX ATXN1L ATXN2 ATXN2L ATXN7L3 ATXN7L3B AUTS2 BABAM1 BACC1 BACH1 BACH2 BAD BAG3 BAG4 BAG6 BAIAP2 BAIAP2L1 BANF1 BAP1 BASP1 BAZ1A BAZ1B BAZ2A BBX BCAP31 BCAS3 BCKDHA BCKDK BCL10 BCL11A BCL2L12 BCL7C BCL9 BCL9L BCLAF1 BCOR BCR BEND3 BICC1 BICD2 BICRA BIN1 BIRC6 BLM BLOC1S3 BLTP1 BLTP3A BLTP3B BMP2K BNIP2 BOD1L1 BORCS6 BPTF BRAF BRAP BRCA1 BRD1 BRD2 BRD3 BRD4 BRD7 BRD9 BRF1 BRIP1 BRPF1 BRPF3 BRWD3 BUB1B BUD13 BYSL C11orf58 C11orf96 C12orf43 C17orf75 C19orf47 C1orf174 C1orf21 C1orf226 C1orf35 C1orf52 C2CD2L C2CD5 C7orf25 C8orf33 C9orf40 C9orf78 CAAP1 CABLES1 CACNA1H CACTIN CAD CADM1 CALD1 CAMK2D CAMKK2 CAMSAP1 CAMSAP2 CAMSAP3 CANX CAP1 CAP2 CAPN1 CAPZA2 CARD11 CARHSP1 CARMIL1 CASC3 CASP7 CAV1 CAVIN1 CBARP CBL CBX1 CBX3 CBX5 CBX8 CBY1 CC2D1A CCAR2 CCDC12 CCDC120 CCDC137 CCDC43 CCDC6 CCDC8 CCDC82 CCDC86 CCDC88A CCDC9 CCDC97 CCM2 CCNH CCNK CCNL1 CCNL2 CCNT2 CCNY CCNYL1 CCP110 CCSAP CCT6A CD276 CD2AP CD2BP2 CDC20 CDC23 CDC25C CDC26 CDC37 CDC42BPA CDC42BPB CDC42BPG CDC42EP1 CDC42EP3 CDC42EP4 CDC5L CDCA2 CDCA3 CDCA5 CDH11 CDK1 CDK11A CDK12 CDK13 CDK14 CDK16 CDK17 CDK5RAP2 CDK7 CDK9 CDKN1A CDKN3 CDR2 CDR2L CDS1 CDS2 CDT1 CDV3 CDYL CEBPZ CELSR1 CENPA CENPB CENPC CENPF CEP112 CEP135 CEP152 CEP170 CEP170B CEP350 CEP43 CEP68 CERT1 CFAP97 CFL1 CFL2 CGN CGNL1 CHAF1A CHAF1B CHAMP1 CHCHD3 CHD1 CHD2 CHD3 CHD4 CHD7 CHD8 CHEK2 CHERP CHFR CHLSN CHMP2B CHMP3 CHTF18 CHTOP CIAPIN1 CIC CIRBP CIRSR CIT CIZ1 CKAP5 CKB CLASP1 CLASP2 CLASRP CLCC1 CLCN7 CLDND1 CLEC16A CLINT1 CLIP1 CLIP2 CLK1 CLK3 CLN3 CLN6 CLNS1A CLPP CLSPN CLTC CLU CLUH CMTR1 CNNM3 CNOT12 CNOT2 CNOT3 CNP COASY COBL COBLL1 COG3 COG4 COIL COL5A1 COPA COPB2 COPE COPS3 CPD CPSF1 CPSF4 CPSF6 CPSF7 CRACD CRAMP1 CREB1 CREB5 CREBBP CRKL CRTC1 CRTC2 CRTC3 CSNK1D CSNK1E CSNK2B CSPP1 CSTF2 CSTF2T CSTF3 CTDSPL2 CTNNA1 CTNNAL1 CTNNB1 CTNND1 CTPS1 CTR9 CTTN CTTNBP2NL CUL4B CUX1 CWC22 CWC25 CWF19L2 CXADR CXCL13 CXorf38 CYB5B CYLD DAB2IP DAP DAXX DBN1 DBNL DBR1 DCAF1 DCAF10 DCAF15 DCAF5 DCAF6 DCAF8 DCLK1 DCLK2 DCP1B DDB2 DDI2 DDX1 DDX10 DDX17 DDX20 DDX21 DDX23 DDX24 DDX39B DDX3X DDX41 DDX42 DDX46 DDX47 DDX5 DDX51 DDX54 DDX55 DEF8 DEK DENND4A DENND4C DENND5B DENR DEPDC1B DFFA DGCR8 DHCR7 DHX16 DHX29 DHX30 DHX34 DHX57 DHX8 DHX9 DIDO1 DIP2B DIS3L2 DKC1 DLG1 DLG5 DLGAP4 DMAP1 DMXL1 DMXL2 DNAH14 DNAH7 DNAH8 DNAJC1 DNAJC2 DNAJC21 DNAJC5 DNAJC6 DNM1 DNM1L DNM2 DNMT1 DNMT3A DNPH1 DNTTIP2 DOCK1 DOCK11 DOCK6 DOCK7 DOP1B DOT1L DPF2 DPM1 DPYSL2 DPYSL3 DPYSL5 DR1 DROSHA DSG2 DSN1 DSP DST DSTN DTD1 DTL DTNA DTX3L DUS3L DVL2 DVL3 DYNC1H1 DYNC1I2 DYNC1LI1 DYNC1LI2 DYNC2I1 E2F7 EAF1 EAPP EBAG9 EDC3 EDC4 EDF1 EEF1AKMT1 EEF1B2 EEF1D EEF2 EEF2K EFHD2 EFNB2 EFTUD2 EGLN1 EHBP1 EHMT2 EI24 EIF2A EIF2B5 EIF2S2 EIF3A EIF3B EIF3E EIF3F EIF3G EIF3J EIF4A3 EIF4B EIF4EBP1 EIF4EBP2 EIF4ENIF1 EIF4G1 EIF4G2 EIF4G3 EIF5 EIF5B EIF6 EIPR1 ELAVL1 ELF1 ELF4 ELL ELOA ELP4 EMD EME1 EML3 EML4 EMSY ENAH ENO1 ENSA ENTR1 EP300 EP400 EPB41 EPB41L1 EPB41L2 EPB41L3 EPB41L5 EPC1 EPC2 EPHB2 EPHB4 EPN1 EPRS1 EPS15L1 EPS8 EPS8L2 ERBIN ERC1 ERCC5 ERCC6 ERCC6L ERF ERICH1 ERICH3 ERMP1 ERRFI1 ESCO2 ESF1 ESPL1 ESYT1 ESYT2 ETV3 ETV6 EVA1B EVL EXD1 EXO1 EXOC1 EXOC7 EXOSC2 EXOSC9 EYA4 EZH2 F11R F2RL1 FAAH2 FAF1 FAM110B FAM117B FAM133B FAM168B FAM169A FAM174C FAM177A1 FAM178B FAM219A FAM234B FAM53C FAM76B FAM91A1 FANCD2 FANCE FANCI FARP1 FARP2 FAS FASN FAT4 FBL FBRS FBRSL1 FBXL20 FBXW9 FCHO2 FDX1 FERMT2 FGD1 FGF13 FIP1L1 FKBP15 FKBP1A FKBP5 FLCN FLI1 FLII FLNA FLNC FLYWCH2 FMC1-LUC7L2 FMN2 FMNL2 FNBP1 FNBP1L FNBP4 FNDC3B FOXA1 FOXC1 FOXD2 FOXJ3 FOXK1 FOXK2 FOXO1 FOXO3 FOXP1 FOXP2 FOXP4 FRA10AC1 FRMD4A FRMD6 FRYL FSD1 FSIP2 FTH1 FTO FTSJ3 FUBP1 FUNDC1 FUNDC2 FXR1 FXR2 FYN FYTTD1 FZD1 G3BP1 GABRA5 GAL3ST2 GAPDH GAPVD1 GARIN4 GATAD2A GATAD2B GBF1 GCFC2 GCN1 GEMIN7 GFPT1 GGT7 GIGYF2 GINS4 GIT1 GIT2 GJD4 GLCCI1 GLI2 GLI3 GLYR1 GMPS GNG12 GNL1 GOLGA4 GOLGB1 GOLPH3 GORASP2 GPALPP1 GPATCH1 GPATCH2 GPATCH8 GPBP1L1 GPHN GPRASP2 GPRC5A GPRC5C GPRIN1 GPS1 GPSM1 GRAMD1A GRAMD1B GRB10 GRIP1 GRK2 GRK6 GSK3A GSK3B GTF2F2 GTF2I GTF3C1 GTF3C2 GTF3C3 GTF3C4 GTPBP1 GTSE1 GUCY2C GYS1 H1-0 H1-10 H1-2 H1-3 H1-4 H2AX H3-4 H4C14 HABP4 HACD3 HARS2 HAUS6 HAUS7 HAUS8 HBS1L HCFC1 HDAC1 HDAC2 HDAC4 HDGF HDGFL2 HDLBP HEATR5B HECA HECTD1 HECTD4 HECW2 HELZ HERC2 HES1 HEY2 HIC2 HID1 HINT2 HIP1 HIRIP3 HIVEP1 HIVEP2 HJURP HLCS HLTF HMG20A HMGA1 HMGA2 HMGCS1 HMGN1 HMGN3 HMGXB4 HMOX1 HNRNPA1 HNRNPA2B1 HNRNPA3 HNRNPAB HNRNPC HNRNPD HNRNPF HNRNPK HNRNPLL HNRNPM HNRNPU HNRNPUL1 HNRNPUL2 HOXB6 HOXD11 HOXD4 HP1BP3 HSF1 HSF5 HSP90AA1 HSPB1 HSPBP1 HSPD1 HSPH1 HTATSF1 HTT HUNK HUS1 HUWE1 HYDIN IARS1 IBTK ICE1 ICE2 IFNE IFT38 IFT43 IFT54 IGF2BP1 IGF2BP2 IGF2BP3 IGF2R ILF3 ILKAP IMPDH2 INCENP INF2 ING5 INO80B INPP5F INTS1 INTS10 INTS11 INTS12 INTS2 INTS3 IPO5 IQCE IQGAP2 IQSEC1 IQSEC2 IRF2BP1 IRF2BP2 IRF2BPL IRS1 IRS2 ISCU ISG20 ISL2 ITPR1 ITPR3 ITPRID2 ITSN1 ITSN2 IVNS1ABP IWS1 JADE3 JCAD JMJD1C JMY JPH1 JPT1 JUN JUND JUP KANSL3 KAT6A KAT6B KAT7 KAT8 KATNB1 KAZN KCNMB3 KCTD12 KCTD15 KDM1A KDM1B KDM2A KDM2B KDM3B KDM5A KDM5C KDM6A KGD4 KHDC4 KHDRBS1 KHSRP KIAA0319L KIAA0930 KIAA1143 KIAA1191 KIAA1217 KIAA1671 KIDINS220 KIF13B KIF14 KIF18B KIF1A KIF1B KIF1C KIF20A KIF20B KIF21A KIF22 KIF23 KIF4A KIFC1 KLC2 KLC3 KLC4 KLF3 KLHDC4 KLHL36 KMT2A KMT2B KMT2D KNL1 KNOP1 KPNA2 KPNA3 KPNA4 KPNA5 KPNA6 KRI1 KRR1 KRT18 KSR1 KTN1 LAMA4 LARP1 LARP1B LARP4 LARP4B LARP7 LAS1L LASP1 LATS1 LAYN LBR LCAT LCOR LDB1 LEMD2 LEMD3 LEO1 LIG1 LIG3 LIMA1 LIMCH1 LIMD1 LIN28B LIN52 LIN54 LIPE LLGL2 LMBRD2 LMCD1 LMNA LMNB1 LMNB2 LMO7 LPIN1 LRBA LRCH3 LRRC1 LRRC32 LRRC41 LRRC47 LRRC4B LRRFIP1 LRRFIP2 LRWD1 LSM12 LSM14A LSR LTV1 LUC7L LUC7L3 LUZP1 LYAR LYN MACF1 MACIR MACO1 MACROH2A1 MAD1L1 MADD MAGED2 MAGI3 MAP1A MAP1B MAP1S MAP2 MAP2K2 MAP2K4 MAP3K1 MAP3K2 MAP3K20 MAP3K21 MAP3K3 MAP3K4 MAP3K7 MAP3K9 MAP4 MAP4K4 MAP4K5 MAP7 MAP7D1 MAP7D2 MAP7D3 MAP9 MAPK1 MAPK14 MAPK1IP1L MAPK3 MAPK4 MAPK8IP3 MAPKAP1 MAPKAPK5 MAPRE3 MAPT MARCHF7 MARCKS MARCKSL1 MARCO MARF1 MARK2 MARK3 MARK4 MARVELD2 MAS1L MAST2 MASTL MATR3 MAVS MB21D2 MBD1 MBD3 MBOAT2 MCC MCEMP1 MCM2 MCM3 MCM3AP MCM4 MCM6 MCM7 MCM9 MCMBP MCOLN1 MCRIP1 MCRS1 MDC1 MDH1 MECOM MECP2 MED1 MED13L MED14 MED19 MED24 MEF2A MEF2D MEIS1 MELK MEPCE METTL14 METTL16 METTL25 METTL3 MEX3C MEX3D MFAP1 MFF MGA MGME1 MGMT MIA2 MIA3 MICAL3 MICALL1 MIDEAS MIEF1 MIER2 MINK1 MIOS MIS18BP1 MKI67 MLF2 MLH1 MLLT1 MON1A MON2 MORC2 MPDZ MPHOSPH10 MPHOSPH8 MPLKIP MPRIP MPZL1 MRE11 MRGBP MRPS27 MRTFA MRTFB MSANTD2 MSANTD3 MSANTD4 MSH6 MSL1 MSL2 MSL3 MSX2 MTA1 MTA2 MTA3 MTBP MTCL1 MTCL2 MTDH MTFR1 MTFR1L MTMR3 MTSS2 MUS81 MVB12A MVD MXRA7 MYBBP1A MYC MYCBP2 MYEF2 MYH10 MYH3 MYH9 MYO10 MYO18A MYO1H MYO5A MYO9A MYO9B MYSM1 MZT2B N4BP1 N4BP2 NAA10 NAA38 NAB2 NADK NAGK NAP1L1 NAP1L4 NASP NAV1 NBN NCAM1 NCAPD3 NCAPG NCAPH NCAPH2 NCBP1 NCBP3 NCK1 NCKAP5 NCKIPSD NCOA2 NCOA3 NCOA5 NCOA6 NCOA7 NCOR1 NCOR2 NDC1 NDE1 NDRG1 NDRG2 NDRG3 NDUFV3 NEDD1 NEDD4L NEFH NEFM NEK4 NEK9 NELFA NELFB NELFE NEMF NET1 NEXN NF1 NF2 NFATC2IP NFIA NFIB NFIC NFX1 NFXL1 NFYA NGDN NGRN NHERF1 NHSL1 NHSL3 NIBAN1 NIBAN2 NIFK NIN NIPBL NKAP NKRF NKTR NKX2-4 NMD3 NMT1 NOB1 NOC2L NOL12 NOL8 NOL9 NOLC1 NONO NOP14 NOP2 NOP56 NOP58 NOPCHAP1 NOS1AP NOSIP NOTCH2 NPAT NPDC1 NPM1 NR3C1 NRBP1 NRDC NRF1 NRXN1 NSD1 NSD2 NSD3 NSFL1C NSMCE3 NSRP1 NSUN2 NTHL1 NUCKS1 NUCLEOLIN NUF2 NUFIP2 NUMA1 NUMB NUP107 NUP133 NUP153 NUP155 NUP160 NUP188 NUP214 NUP35 NUP42 NUP50 NUP88 NUP93 NUP98 NXF1 OBSCN OCIAD1 OFD1 OGA OGFR OPTN ORC2 ORC6 OSBP OSBP2 OSBPL10 OSBPL11 OSBPL3 OSBPL8 OSTM1 OTUB1 OTUD3 OTUD4 OTUD5 OTUD7B OVOL2 OXSR1 PA2G4 PABIR1 PABIR2 PABPN1 PACC1 PACRGL PACS1 PACSIN3 PAFAH1B2 PAGR1 PAICS PAK1 PAK2 PAK4 PALLD PALM PALM2AKAP2 PALM3 PAN2 PAN3 PANK2 PANK4 PAPOLA PAPOLG PARD3 PARD3B PARD6G PARG PARN PARP1 PARVA PATJ PATL1 PAXBP1 PAXX PBDC1 PBK PBRM1 PBX2 PCBP1 PCBP2 PCDH7 PCDH9 PCDHGA4 PCED1B PCF11 PCGF1 PCGF6 PCIF1 PCM1 PCNP PCNT PCNX3 PCYT1A PCYT1B PDAP1 PDCD4 PDCD5 PDCL3 PDE12 PDE3B PDE7A PDE8A PDGFA PDHA1 PDIA6 PDLIM1 PDLIM4 PDLIM5 PDS5A PDS5B PDZD8 PEA15 PEAK1 PEBP1 PELP1 PEX1 PEX19 PFKFB2 PFKL PFKM PFKP PGAM1 PGK1 PGM1 PGM2L1 PGM3 PGRMC1 PHACTR2 PHACTR4 PHAX PHC1 PHC3 PHF10 PHF12 PHF14 PHF2 PHF3 PHF6 PHF8 PHIP PHKB PHLDB1 PHLDB2 PHPT1 PHRF1 PI4K2A PI4KA PI4KB PIAS1 PIEZO1 PIGW PIK3C2A PIKFYVE PIMREG PIP4P1 PJA1 PJA2 PKM PKMYT1 PKN1 PKN2 PKP2 PKP4 PLCB3 PLCD3 PLCG1 PLCL2 PLEC PLEKHA1 PLEKHA5 PLEKHA7 PLEKHF2 PLEKHG3 PLEKHM2 PLEKHM3 PLK1 PLPP6 PML PNISR PNKP PNN PNPLA2 POC5 POGZ POLA1 POLA2 POLD3 POLDIP3 POLR1F POLR1G POLR2A POLR3C POLR3E POM121 POM121C POU2F1 POU3F2 PPA2 PPAN PPFIA1 PPFIA3 PPFIBP1 PPHLN1 PPIG PPIL1 PPIL4 PPIP5K2 PPM1H PPP1CA PPP1CB PPP1R10 PPP1R12A PPP1R12C PPP1R13B PPP1R14C PPP1R18 PPP1R35 PPP1R37 PPP1R3D PPP1R3E PPP1R7 PPP1R9A PPP2R5A PPP2R5D PPP2R5E PPP4R2 PPP4R3A PPP6R3 PQBP1 PRC1 PRCC PRKAA1 PRKAB1 PRKAB2 PRKAR1A PRKAR2A PRKAR2B PRKCA PRKCD PRKCI PRKCQ PRKD1 PRKD2 PRKDC PRKG1 PRKRA PRMT2IP PRMT6 PRP4K PRPF3 PRPF31 PRPF38A PRPF38B PRPF40A PRPF6 PRPSAP1 PRPSAP2 PRR11 PRR12 PRR5L PRRC2A PRRC2B PRRC2C PSD PSEN1 PSEN2 PSIP1 PSMA3 PSMA5 PSMC3 PSMD1 PSMD2 PSMD3 PSMD4 PSMD8 PSMF1 PSPC1 PTBP1 PTDSS2 PTGES3 PTMA PTMS PTOV1 PTPN12 PTPN13 PTPN14 PTPN21 PTPN23 PTPN3 PTPRA PTPRD PTPRK PTPRQ PTS PUM1 PUM2 PUM3 PURB PWP1 PWWP2A PXN PYGO2 QSOX2 R3HCC1 R3HDM1 R3HDM2 R3HDM4 RAB11FIP1 RAB11FIP2 RAB11FIP5 RAB12 RAB3IP RAB4A RAB8A RAB9A RABEP1 RABGEF1 RABGGTB RABL6 RACGAP1 RAD18 RAD21 RAD23A RAD23B RAD50 RAD51AP1 RAD54L2 RAD9A RAF1 RAI1 RAI14 RALBP1 RALGAPA1 RALGAPA2 RALGAPB RALY RAMAC RAN RANBP1 RANBP2 RANBP3 RANBP9 RANGAP1 RAPGEF2 RAPGEF6 RASAL2 RASSF8 RB1 RB1CC1 RBBP6 RBBP7 RBL1 RBL2 RBM10 RBM12B RBM14 RBM15 RBM15B RBM17 RBM20 RBM23 RBM25 RBM26 RBM33 RBM34 RBM38 RBM39 RBM42 RBM5 RBM6 RBM7 RBM8A RBMS1 RBMX RBMX2 RBMXL1 RBSN RC3H1 RCC1 RCC2 RCOR1 RECQL5 REEP2 REEP3 REEP4 RELCH REPS1 RER1 RERE RERG RETREG2 RETREG3 REV3L REXO1 REXO4 RFC1 RFFL RFTN1 RFX1 RFX5 RFX7 RHBDF1 RIC1 RIC8A RICTOR RIF1 RIMS2 RING1 RIOK1 RIOK2 RLIM RMDN3 RNF113A RNF123 RNF169 RNF20 RNF213 RNF25 RNF34 RNF4 RNF8 RNPC3 RNPEP RNPS1 RO60 ROBO1 RPA2 RPAIN RPAP3 RPGR RPL12 RPL13 RPL14 RPL18A RPL23A RPL24 RPL27 RPL29 RPL30 RPL34 RPL37 RPL4 RPLP2 RPRD1B RPRD2 RPS17 RPS2 RPS20 RPS3 RPS6 RPS6KB1 RPS6KB2 RPS7 RPS9 RPTOR RRAGB RRAGC RRAS2 RRBP1 RREB1 RRM2 RRN3 RRP12 RRP15 RRP1B RRP8 RSBN1L RSF1 RSL1D1 RSRC1 RSRC2 RTKN RTN1 RTN3 RTN4 RUBCN RWDD3 RYBP S1PR1 SAC3D1 SACK1B SACK1D SACK1G SACK1H SACS SAFB SAFB2 SALL2 SALL3 SAMD11 SAMD4A SAMD4B SAMHD1 SAP130 SAP30 SAP30L SAR1A SART1 SART3 SASH1 SATB2 SAV1 SBF1 SBNO1 SCAF1 SCAF11 SCAF4 SCAF8 SCAMP3 SCARF2 SCFD1 SCHIP1 SCLY SCML2 SCN10A SCRIB SCYL1 SCYL2 SDAD1 SDC2 SDCBP SDE2 SEC16A SEC24B SEC31A SEC61B SENP2 SENP3 SENP7 SEPTIN6 SEPTIN7 SEPTIN9 SERBP1 SERINC1 SESN1 SET SETD1A SETD1B SETD2 SETD5 SETDB1 SETX SF1 SF3A1 SF3A3 SF3B1 SF3B2 SFPQ SFSWAP SGO1 SGPP1 SGTA SGTB SH2B1 SH3BP1 SH3BP4 SH3BP5L SH3D19 SH3GL1 SH3PXD2A SH3PXD2B SHB SHROOM2 SHROOM3 SIK2 SIK3 SIN3A SIN3B SIPA1 SIPA1L1 SIPA1L2 SIRT1 SIRT6 SKA3 SKIC2 SKP1 SKP2 SLAIN1 SLAIN2 SLC12A2 SLC12A4 SLC12A6 SLC16A1 SLC1A4 SLC20A2 SLC25A46 SLC26A6 SLC2A13 SLC35A5 SLC35B2 SLC35F6 SLC35H1 SLC38A1 SLC43A2 SLC4A1AP SLC4A7 SLC6A15 SLC7A2 SLC7A6OS SLC9A1 SLF2 SLIRP SLK SLMAP SLTM SLU7 SLX4 SLX4IP SMAD2 SMAD3 SMAP2 SMARCA1 SMARCA2 SMARCA4 SMARCA5 SMARCAD1 SMARCC1 SMARCC2 SMARCD3 SMC1A SMC3 SMC4 SMC5 SMCR8 SMG1 SMG6 SMG9 SMN2 SNAP23 SNAPIN SND1 SNIP1 SNRK SNRNP200 SNRNP27 SNRNP48 SNRNP70 SNTB1 SNTB2 SNW1 SNX1 SNX16 SNX17 SNX2 SNX27 SNX3 SOD1 SON SORBS3 SOWAHC SP1 SPAG1 SPAG9 SPECC1 SPECC1L SPEN SPG11 SPHK2 SPICE1 SPIN1 SPINDOC SPIRE1 SPIRE2 SPTAN1 SPTBN1 SQSTM1 SRCAP SRCIN1 SRF SRFBP1 SRGAP3 SRP72 SRPK1 SRRM1 SRRM2 SRRT SRSF1 SRSF10 SRSF11 SRSF12 SRSF2 SRSF3 SRSF4 SRSF5 SRSF6 SRSF7 SRSF9 SSB SSBP4 SSH1 SSH2 SSH3 SSR1 SSR3 SSRP1 SSX2IP ST13 STAG1 STAG2 STARD3NL STAT1 STAU1 STIM1 STIM2 STIP1 STK10 STK11 STK11IP STK26 STK3 STK39 STMN1 STOML2 STOX2 STRIP1 STRN STRN3 STRN4 STT3B STUB1 STX17 STX4 STX7 STXBP5 STXBP5L SUB1 SUDS3 SUFU SUGP1 SUGP2 SUMO1 SUN2 SUPT16H SUPT20H SUPT5H SUPT6H SURF6 SUZ12 SVIL SYAP1 SYMPK SYNE1 SYNE2 SYNJ1 SYNM SYNRG SYVN1 SZRD1 TAB1 TAB2 TACC2 TACC3 TADA3 TAF12 TAF15 TAF2 TAF3 TAF9 TAF9B TAGLN2 TALDO1 TANC1 TANC2 TAOK1 TAOK3 TARBP2 TARDBP TASOR TBC1D1 TBC1D10B TBC1D15 TBC1D22A TBC1D24 TBC1D2B TBC1D4 TBC1D5 TBC1D9 TBC1D9B TBCB TBCEL TBX18 TBX2 TBX3 TBX5 TCEA1 TCEAL3 TCEAL4 TCF20 TCF3 TCOF1 TCP11L1 TDRP TEAD3 TERF1 TERF2 TERF2IP TET2 TEX2 TFAM TFAP4 TFIP11 TFPT TGFBRAP1 TGOLN2 TGS1 THOC1 THOC2 THOC5 THRAP3 THUMPD1 THUMPD2 TIAM1 TICRR TIMELESS TJAP1 TJP1 TJP2 TK1 TLE1 TLE3 TLE4 TLK1 TLK2 TLN1 TLN2 TLR8 TMCC2 TMCC3 TMEM131 TMEM132E TMEM143 TMEM184B TMEM201 TMEM214 TMEM230 TMEM87A TMEM94 TMF1 TMPO TMX1 TNFAIP8 TNFRSF21 TNIK TNRC18 TNRC6B TNS3 TNXB TOE1 TOM1 TOM1L1 TOM1L2 TOMM22 TOMM70 TOP1 TOP2A TOP2B TOPBP1 TOPORS TOR1AIP1 TOX4 TP53 TP53BP1 TP53BP2 TP53I11 TP53RK TPD52 TPD52L1 TPD52L2 TPI1 TPMT TPPP TPR TPX2 TRA2A TRA2B TRAFD1 TRIM2 TRIM24 TRIM28 TRIM3 TRIM33 TRIM62 TRIO TRIP10 TRIP11 TRIP12 TRIR TRMT1L TRMT6 TRPS1 TRPT1 TRRAP TRUB1 TSC2 TSC22D4 TSHZ3 TSLIG2 TSPYL2 TSSC4 TTC28 TTC33 TTC7B TTF1 TTK TTLL12 TTN TUSC1 TUSC2 TXLNA U2AF2 U2SURP UBA1 UBA2 UBAC1 UBAP2L UBE2E1 UBE2J1 UBE2J2 UBE2M UBE2O UBE3A UBE4B UBFD1 UBL7 UBN1 UBR4 UBR5 UBXN1 UBXN2B UBXN7 UCKL1 UFL1 UIMC1 ULK1 UNC45A UNG UNK UPF3B UPK1B URI1 USF1 USO1 USP10 USP11 USP14 USP15 USP16 USP20 USP24 USP36 USP39 USP42 USP47 USP7 USP8 USP9X UTP14A UTP18 UTP20 UTP3 VAMP4 VAPB VASP VCAN VCL VDAC1 VDAC2 VENTX VGLL4 VIM VIRMA VPS13B VPS26B VPS35 VPS4B VPS50 VPS51 VRK3 WAC WAPL WASHC2C WBP11 WBP4 WDCP WDFY3 WDHD1 WDR20 WDR26 WDR3 WDR33 WDR4 WDR43 WDR44 WDR46 WDR47 WDR59 WDR62 WDR70 WDR74 WDR75 WDR77 WDTC1 WEE1 WIPF2 WIPI2 WIZ WNK1 WRAP53 WRNIP1 WTAP WWC2 WWP2 WWTR1 XPC XPO4 XRCC1 XRCC4 XRCC6 XRN1 XRN2 YAP1 YBX1 YBX3 YEATS2 YIF1B YIPF2 YJU2 YRDC YTHDC1 YTHDC2 YWHAE YY1 ZBBX ZBED4 ZBED6 ZBTB10 ZBTB21 ZBTB3 ZBTB44 ZBTB7A ZC2HC1A ZC3H11A ZC3H12C ZC3H13 ZC3H14 ZC3H18 ZC3H4 ZC3H7A ZC3H8 ZC3HAV1 ZC3HC1 ZCCHC8 ZCRB1 ZDHHC18 ZDHHC5 ZEB1 ZFAND5 ZFC3H1 ZFHX3 ZFP36L1 ZFP36L2 ZFP91 ZFPM1 ZFR ZFR2 ZFYVE19 ZHX3 ZKSCAN8 ZMYM4 ZMYND8 ZNF106 ZNF148 ZNF185 ZNF217 ZNF280B ZNF296 ZNF318 ZNF326 ZNF358 ZNF385A ZNF423 ZNF444 ZNF446 ZNF460 ZNF469 ZNF503 ZNF512B ZNF513 ZNF516 ZNF580 ZNF592 ZNF608 ZNF609 ZNF629 ZNF638 ZNF639 ZNF644 ZNF652 ZNF655 ZNF672 ZNF687 ZNF703 ZNF711 ZNF732 ZNF740 ZNF768 ZNF777 ZNF800 ZNF830 ZNF880 ZNHIT6 ZNRF2 ZRANB2 ZSCAN18 ZSCAN29 ZSWIM8 ZYX ZZEF1
Column: mmc2.xlsx-CombinedDataset-Gene_name
Caption: Dataset S1

Genes (183): ABLIM1 ACIN1 AFTPH AGFG1 AHNAK AKAP12 AKT1S1 ALG3 ALKBH5 AP3D1 ARHGAP21 ARID3A ATG16L1 ATRIP BAIAP2L1 BLTP3B BOD1L1 C1orf226 CABLES1 CAD CARHSP1 CAVIN1 CCDC9 CDC42BPA CDCA3 CDK16 CEP170 CEP170B CLASP1 CLASP2 CLEC16A CLIP1 CLN6 CTNNB1 CXADR DBNL DDX17 DENND5B DOCK7 DPYSL3 DR1 EEF2 EI24 EIF4B EIF4ENIF1 EIF4G2 EMD EML3 ENAH ENSA EPB41L2 EPB41L3 EPS8 EPS8L2 ERC1 EXOC7 F2RL1 FCHO2 FLNC FRYL GOLGB1 GSK3A H1-4 HBS1L HECTD1 HMGN1 IRS2 JMY KAT6A KIF18B KIF21A KLC2 LARP1 LARP4B LASP1 LIMCH1 LMO7 LSR MAP1B MAP4 MAP4K4 MAP7 MAP9 MARK2 MATR3 MB21D2 MCOLN1 MDC1 MICAL3 MICALL1 MPDZ NCBP1 NCK1 NDE1 NEK4 NF1 NFXL1 NOP56 NPAT NUFIP2 NUMA1 OFD1 OSBPL11 PABIR1 PALM PANK2 PARD3 PCNT PDE3B PDE8A PFKL PHC1 PHF3 PHF8 PHIP PHLDB2 PLCB3 PLCG1 PLEKHA5 PNN POLA1 PPFIA1 PRKAA1 PRRC2A PWP1 RAB12 RAF1 RANBP2 RAPGEF2 RBM14 RBM15B RBM34 REPS1 RIC1 RIF1 RNF25 ROBO1 RPRD2 RPS6 SBF1 SCRIB SEC22B SEPTIN9 SGTB SLC38A1 SMARCA4 SMARCAD1 SMC5 SNTB1 SNX1 SNX3 SORBS3 SPEN SRRM2 SSR3 STIM1 STMN1 SUFU SYMPK TAB1 TAB2 TACC3 TANC1 TASOR TBC1D10B TBC1D15 TBC1D4 TBC1D9B TNIK TOM1L2 TRA2A UBAP2L URI1 WDR74 WIPF2 WWP2 ZC3H11A ZC3HAV1 ZFC3H1 ZMYM4 ZMYND8 ZNRF2 ZYX
Column: mmc2.xlsx-Targets-Gene
Caption: Dataset S1

Genes (1797): AAAS AAGAB AAK1 AATF ABCC1 ABCC4 ABCF1 ABI1 ABI2 ABL2 ABLIM1 ACACA ACIN1 ACLY ACSS2 ACTL6A ACTR8 ADAR ADD1 ADD2 ADD3 ADGRL2 ADNP ADRM1 ADSL AEBP2 AFDN AFF2 AFF4 AGFG1 AGPS AHCTF1 AHNAK AHSA1 AIFM1 AIMP2 AKAP11 AKAP12 AKAP13 AKAP17A AKAP5 AKAP8 AKAP8L AKT1 AKT1S1 AKT2 ALKBH5 ALS2 ALYREF AMOT AMPD2 ANAPC1 ANAPC4 ANK2 ANK3 ANKHD1 ANKRD13C ANKRD13D ANKRD17 ANKRD26 ANKRD54 ANKS1A ANLN ANP32B ANXA1 AP3B1 AP3D1 APC APEH API5 APIP APTX ARAF ARAP1 ARFGAP1 ARFGAP2 ARFGAP3 ARFGEF2 ARGLU1 ARHGAP1 ARHGAP12 ARHGAP17 ARHGAP21 ARHGAP29 ARHGAP32 ARHGAP35 ARHGAP5 ARHGDIA ARHGEF11 ARHGEF12 ARHGEF16 ARHGEF2 ARHGEF5 ARHGEF7 ARID1A ARID1B ARID3A ARID4B ARK2N ARL6IP4 ARMC1 ARNT ARVCF ASAP1 ASAP2 ASCC3 ASMTL ASPH ASPM ASPSCR1 ATAD2 ATAD3B ATAT1 ATF2 ATF4 ATF7 ATF7IP ATG9A ATL1 ATP11B ATP13A1 ATP2B1 ATP5F1B ATRIP ATRX ATXN2 ATXN2L AUTS2 BABAM1 BACC1 BACH1 BACH2 BAD BAG3 BAG4 BAG6 BAIAP2 BAIAP2L1 BANF1 BAP1 BASP1 BAZ1A BAZ1B BAZ2A BBX BCKDHA BCKDK BCL11A BCL2L12 BCL9 BCL9L BCLAF1 BCOR BCR BEND3 BICD2 BLM BLOC1S3 BLTP3B BOD1L1 BPTF BRAF BRAP BRCA1 BRD1 BRD2 BRD3 BRD4 BRD7 BRD9 BRF1 BUB1B BUD13 BYSL C11orf96 C12orf43 C17orf75 C19orf47 C1orf226 C1orf35 C1orf52 C2CD2L C2CD5 C7orf25 C8orf33 C9orf40 C9orf78 CAAP1 CACNA1H CAD CALD1 CAMK2D CAMKK2 CAMSAP1 CAMSAP2 CAMSAP3 CANX CAP1 CAP2 CAPZA2 CARD11 CARHSP1 CARMIL1 CASC3 CASP7 CAV1 CBARP CBL CBX1 CBX3 CBX5 CBX8 CC2D1A CCAR2 CCDC12 CCDC137 CCDC43 CCDC6 CCDC8 CCDC82 CCDC86 CCDC88A CCDC9 CCDC97 CCM2 CCNH CCNK CCNL1 CCNL2 CCNY CCNYL1 CCSAP CD276 CD2BP2 CDC20 CDC23 CDC37 CDC42BPA CDC42BPB CDC42EP1 CDC42EP3 CDC42EP4 CDC5L CDCA3 CDCA5 CDH11 CDK1 CDK11A CDK11B CDK12 CDK13 CDK16 CDK17 CDK7 CDK9 CDKN1A CDR2 CDS1 CDS2 CDT1 CDYL CENPB CENPC CENPF CEP131 CEP135 CEP170 CEP170B CEP350 CEP43 CEP68 CERT1 CFAP97 CFL1 CFL2 CGN CHAF1A CHAF1B CHAMP1 CHCHD3 CHD1 CHD3 CHD4 CHD7 CHD8 CHEK2 CHERP CHFR CHLSN CHMP2B CHMP3 CHTF18 CIAPIN1 CIC CIRSR CIT CLASP1 CLASP2 CLASRP CLCN7 CLDND1 CLIP1 CLK3 CLNS1A CLTC CMTR1 CNOT12 CNOT2 CNOT3 CNP COASY COBLL1 COG4 COIL COPB2 COPE COPS3 CPD CPSF1 CPSF6 CPSF7 CREBBP CRKL CRTC1 CRTC2 CRTC3 CSNK1E CSNK2B CSPP1 CSTF2 CSTF3 CTNNA1 CTNNB1 CTNND1 CTPS1 CTR9 CTTN CTTNBP2NL CUL4B CWC22 CWC25 CXADR CYB5B CYLD DAB2IP DAP DBN1 DBNL DBR1 DCAF1 DCAF10 DCAF15 DCAF5 DCAF6 DCAF8 DCLK1 DCP1A DDB2 DDI2 DDX1 DDX17 DDX21 DDX23 DDX24 DDX39B DDX3X DDX41 DDX42 DDX46 DDX47 DDX51 DDX54 DDX55 DENND4A DENND4C DEPDC1B DHCR7 DHX16 DHX57 DHX8 DHX9 DIDO1 DIS3L2 DKC1 DMAP1 DMXL1 DMXL2 DNAH7 DNAH8 DNAJC1 DNAJC2 DNAJC21 DNAJC5 DNM1 DNM2 DNMT1 DNPH1 DNTTIP2 DOCK7 DOT1L DPF2 DPM1 DPYSL2 DROSHA DSG2 DSN1 DSP DST DSTN DTD1 DTL DTNA DTX3L DVL2 DVL3 DYNC1H1 DYNC1LI1 E2F7 EAF1 EAPP EBAG9 EDC3 EDC4 EDF1 EEF1AKMT1 EEF1D EEF2 EEF2K EFTUD2 EGLN1 EHBP1 EHMT2 EIF2A EIF2B5 EIF2S2 EIF3A EIF3B EIF3E EIF3G EIF3J EIF4A3 EIF4B EIF4EBP1 EIF4ENIF1 EIF4G1 EIF4G2 EIF5 EIF5B EIF6 ELAVL1 ELF1 ELF4 ELP4 EMD EML3 EML4 EMSY ENAH ENSA ENTR1 EP300 EP400 EPB41 EPB41L1 EPB41L2 EPB41L3 EPC1 EPC2 EPN1 EPPK1 EPRS1 EPS15L1 EPS8 EPS8L2 ERBIN ERC1 ERCC5 ERCC6L ERF ERICH1 ERMP1 ESCO2 ESF1 ESPL1 ESYT1 ESYT2 ETV3 ETV6 EXOC1 EXOC7 EXOSC2 EXOSC9 EZH2 F2RL1 FAAH2 FAF1 FAM110B FAM117B FAM168B FAM169A FAM174C FAM177A1 FAM178B FAM219A FAM234B FAM53C FAM76B FAM91A1 FANCD2 FANCE FARP1 FARP2 FASN FBXL20 FBXW9 FCHO2 FERMT2 FGD1 FIP1L1 FKBP15 FKBP5 FLCN FLNA FLNC FLYWCH2 FMN2 FMNL2 FNBP1 FNBP1L FNBP4 FNDC3B FOXA1 FOXC1 FOXD2 FOXK1 FOXK2 FOXO1 FOXO3 FOXP4 FRA10AC1 FRMD6 FRYL FSD1 FTH1 FTO FTSJ3 FUNDC1 FXR2 FYTTD1 FZD1 G3BP1 GAPDH GAPVD1 GATAD2A GATAD2B GBF1 GCN1 GEMIN7 GFPT1 GIGYF2 GINS4 GIT1 GLI2 GLI3 GLYR1 GNAS GNL1 GOLGA4 GOLPH3 GORASP2 GPALPP1 GPATCH1 GPATCH2 GPATCH8 GPHN GPRASP2 GPRC5A GPRC5C GPS1 GPSM1 GRIP1 GRK2 GRK6 GSK3A GTF2F2 GTF2I GTF3C1 GTF3C2 GTF3C3 GTF3C4 GTPBP1 GTSE1 H1-0 H1-10 H1-2 H1-3 H1-4 H2AX H3-4 H4C1 HABP4 HACD3 HARS2 HAUS6 HAUS7 HCFC1 HDAC1 HDAC2 HDAC4 HDGF HDGFL2 HDLBP HECTD1 HECTD4 HECW2 HERC2 HIP1 HIRIP3 HIVEP1 HJURP HLCS HLTF HMG20A HMGA1 HMGA2 HMGCS1 HMGN3 HMGXB4 HMOX1 HNRNPA1 HNRNPA2B1 HNRNPA3 HNRNPC HNRNPD HNRNPF HNRNPK HNRNPM HNRNPU HNRNPUL1 HNRNPUL2 HOXB6 HOXD11 HOXD4 HP1BP3 HSF1 HSP90AA1 HSPB1 HSPBP1 HSPD1 HSPH1 HTATSF1 HTT HUS1 HUWE1 IARS1 IBTK IFNE IFT54 IGF2BP1 IGF2BP2 IGF2BP3 IGF2R ILF3 ILKAP IMPDH2 INCENP INF2 INPP5F INTS1 INTS10 INTS12 IPO5 IQCE IRF2BP1 IRF2BP2 IRF2BPL IRS2 ISCU ISL2 ITPRID2 ITSN1 ITSN2 IVNS1ABP IWS1 JADE3 JCAD JMJD1C JPH1 JPT1 JUN JUND JUP KANSL3 KAT6A KAT6B KAT7 KAT8 KATNB1 KCTD12 KCTD15 KDM1A KDM1B KDM2A KDM2B KDM3B KDM5A KDM5C KHDRBS1 KHSRP KIAA0319L KIAA0930 KIAA1143 KIAA1191 KIAA1217 KIAA1671 KIDINS220 KIF13B KIF1A KIF1B KIF1C KIF20A KIF21A KIF22 KIF23 KIFC1 KLC2 KLC3 KLC4 KLF3 KMT2A KMT2B KMT2D KNOP1 KPNA2 KPNA3 KPNA4 KPNA5 KPNA6 KRI1 KRR1 KRT18 KSR1 KTN1 LAMA4 LARP1 LARP1B LARP4 LARP4B LARP7 LASP1 LATS1 LAYN LBR LCOR LDB1 LEMD2 LEMD3 LEO1 LIG1 LIG3 LIMA1 LIMD1 LIN28B LIN37 LIN52 LIN54 LIPE LLGL2 LMNA LMNB1 LMNB2 LMO7 LPIN1 LRBA LRRC32 LRRFIP1 LRRFIP2 LRWD1 LSM14A LSM8 LSR LTV1 LUC7L LUC7L2 LUC7L3 LUZP1 LYAR LYN MACF1 MACIR MACROH2A1 MAD1L1 MADD MAGED2 MAGI3 MAP1B MAP1S MAP2 MAP2K2 MAP2K4 MAP3K1 MAP3K2 MAP3K20 MAP3K21 MAP3K3 MAP3K7 MAP3K9 MAP4 MAP4K4 MAP7 MAP7D1 MAP7D3 MAP9 MAPK14 MAPK1IP1L MAPK8IP3 MAPKAP1 MAPRE3 MAPT MARCKS MARCKSL1 MARCO MARK2 MARK3 MARK4 MAST2 MASTL MATR3 MAVS MBD3 MCC MCM2 MCM3 MCM3AP MCM4 MCM6 MCM9 MCMBP MCOLN1 MCRIP1 MCRS1 MDC1 MDH1 MECP2 MED1 MED13L MED24 MEF2A MEIS1 MEPCE METTL14 METTL16 METTL3 MFAP1 MFF MGMT MIA2 MICAL3 MICALL1 MIDEAS MIER2 MINK1 MIOS MIS18BP1 MKI67 MLF2 MLLT1 MON2 MORC2 MPDZ MPHOSPH10 MPHOSPH8 MPRIP MRE11 MRGBP MRPS27 MRTFA MSH6 MSL3 MSX2 MTA1 MTA2 MTA3 MTCL1 MTCL2 MTDH MTFR1L MTMR3 MTSS2 MUC16 MVB12A MYBBP1A MYCBP2 MYEF2 MYH10 MYH9 MYO10 MYO18A MYO1H MYO5A MYO9B MYSM1 MZT2B N4BP1 N4BP2 NACA NADK NAGK NAP1L1 NAP1L4 NASP NAV1 NBN NCAM1 NCAPD3 NCAPG NCAPH NCAPH2 NCBP3 NCK1 NCKAP5 NCKIPSD NCOA2 NCOA3 NCOA5 NCOA6 NCOA7 NCOR1 NCOR2 NDE1 NDRG1 NDRG2 NDUFV3 NEDD4L NEFH NEFM NELFA NELFE NET1 NEXN NF1 NFATC2IP NFIA NFIB NFIC NGDN NHERF1 NIBAN2 NIFK NIN NIPBL NKAP NKTR NKX2-4 NMD3 NMT1 NOB1 NOC2L NOL8 NOLC1 NONO NOP14 NOP2 NOP56 NOP58 NOPCHAP1 NOS1AP NOSIP NPM1 NR3C1 NRBP1 NRDC NSD1 NSFL1C NSMCE3 NSRP1 NSUN2 NTHL1 NUCKS1 NUCLEOLIN NUF2 NUFIP2 NUMA1 NUMB NUP153 NUP155 NUP160 NUP188 NUP214 NUP35 NUP50 NUP88 NUP93 NUP98 NXF1 OBSCN OCIAD1 OGA OGFR OPTN ORC2 ORC6 OSBP OSBP2 OSBPL11 OSBPL3 OSTM1 OTUB1 OTUD3 OTUD4 OTUD5 OXSR1 PA2G4 PABIR1 PABIR2 PABPN1 PACC1 PACRGL PACS1 PACSIN3 PAFAH1B2 PAGR1 PAICS PAK1 PAK2 PAK4 PALLD PALM PALM2AKAP2 PAN2 PAPOLA PARD3 PARG PARN PARP1 PARVA PATL1 PAXBP1 PAXX PBDC1 PBK PBRM1 PBX2 PCBP1 PCBP2 PCDH7 PCDHGA4 PCF11 PCGF1 PCGF6 PCIF1 PCM1 PCNP PCYT1A PDAP1 PDCD4 PDCD5 PDCL3 PDE12 PDE7A PDIA6 PDLIM1 PDS5A PDS5B PDZD8 PEA15 PEAK1 PEBP1 PELP1 PEX19 PFKFB2 PFKM PFKP PGAM1 PGK1 PGM1 PGM2L1 PGM3 PGRMC1 PHACTR2 PHACTR4 PHAX PHF10 PHF14 PHF2 PHF3 PHF6 PHF8 PHIP PHKB PHLDB1 PHLDB2 PHPT1 PHRF1 PI4K2A PI4KA PI4KB PIAS1 PIEZO1 PIMREG PIP4P1 PJA1 PJA2 PKN1 PKN2 PKP2 PKP4 PLCD3 PLCG1 PLEC PLEKHA1 PLEKHA5 PLEKHA7 PLEKHG3 PLEKHM3 PML PNISR PNKP PNN POGZ POLA1 POLA2 POLD3 POLDIP3 POLR1G POLR2A POLR3C POLR3E POU2F1 PPA2 PPAN PPFIA1 PPFIBP1 PPHLN1 PPIG PPIL4 PPIP5K2 PPM1H PPP1R10 PPP1R12A PPP1R12C PPP1R13B PPP1R14C PPP1R35 PPP1R3D PPP1R3E PPP1R9A PPP2R5D PPP2R5E PPP4R3A PPP6R3 PRC1 PRCC PRKAB1 PRKAB2 PRKAR1A PRKAR2A PRKAR2B PRKCA PRKCD PRKCI PRKD1 PRKDC PRMT2IP PRP4K PRPF3 PRPF31 PRPF38A PRPF38B PRPF6 PRPSAP2 PRR12 PRR36 PRR5L PRRC2A PRRC2B PRRC2C PSD PSEN1 PSIP1 PSMA3 PSMA5 PSMC3 PSMD1 PSMD2 PSMD4 PSMF1 PTBP1 PTDSS2 PTGES3 PTMA PTMS PTOV1 PTPN12 PTPN13 PTPN14 PTPN23 PTPRA PTPRK PTS PUM1 PUM2 PURB PWP1 PXN PYGO2 QSOX2 R3HDM1 R3HDM2 R3HDM4 RAB11FIP1 RAB11FIP2 RAB11FIP5 RAB12 RAB3IP RAB4A RAB8A RABEP1 RABGEF1 RABGGTB RABL6 RACGAP1 RAD23A RAD23B RAD50 RAD9A RAF1 RAI1 RAI14 RALBP1 RALGAPA1 RALGAPB RALY RAN RANBP1 RANBP2 RANBP3 RANGAP1 RAPGEF2 RAPGEF6 RASAL2 RAVER1 RB1 RB1CC1 RBBP6 RBBP7 RBL2 RBM10 RBM12B RBM14 RBM15 RBM15B RBM17 RBM20 RBM23 RBM25 RBM26 RBM33 RBM34 RBM38 RBM39 RBM5 RBM6 RBM7 RBM8A RBMX RBMX2 RBMXL1 RCC1 RCC2 RECQL4 REEP3 REEP4 RELCH REPS1 RERE RETREG3 REXO4 RFC1 RFFL RFX1 RFX5 RIC8A RICTOR RIF1 RING1 RIOK2 RMDN3 RNF113A RNF123 RNF169 RNF20 RNF213 RNF34 RNPC3 RNPEP RNPS1 RO60 ROBO1 RPAIN RPAP3 RPGR RPL12 RPL13 RPL14 RPL18A RPL23A RPL24 RPL30 RPL34 RPL4 RPLP2 RPRD1B RPRD2 RPS17 RPS2 RPS20 RPS3 RPS6KB1 RPTOR RRAGB RRAGC RRAS2 RRBP1 RRM2 RRP12 RRP1B RRP8 RSBN1L RSF1 RSL1D1 RSRC2 RTN1 RTN3 RTN4 RYBP SAC3D1 SACK1B SACK1G SACK1H SAFB SAFB2 SALL2 SAMD1 SAMD4A SAMD4B SAMHD1 SAP130 SAP30 SAP30L SART3 SASH1 SATB2 SAV1 SBF1 SCAF1 SCAF11 SCAF4 SCAF8 SCAMP3 SCARF2 SCHIP1 SCLY SCN10A SCRIB SDAD1 SDCBP SDE2 SEC16A SEC24B SEC31A SEC61B SENP2 SENP3 SENP7 SERBP1 SERINC1 SETD1A SETD2 SF1 SF3A1 SF3B1 SF3B2 SFSWAP SGO1 SGPP1 SGTA SH2B1 SH3BP4 SH3BP5L SH3PXD2A SHB SHROOM2 SHROOM3 SIK2 SIK3 SIN3A SIPA1L1 SIPA1L2 SIRT1 SKIC2 SKP1 SLAIN1 SLC12A4 SLC12A6 SLC16A1 SLC25A46 SLC35B2 SLC35F6 SLC35H1 SLC38A1 SLC4A1AP SLC6A15 SLC9A1 SLIRP SLK SLTM SLU7 SMAD2 SMAD3 SMARCA1 SMARCA4 SMARCA5 SMARCAD1 SMARCC1 SMARCC2 SMARCD3 SMC1A SMC3 SMC4 SMG6 SMG9 SMN1 SNAPIN SND1 SNIP1 SNRNP200 SNRNP27 SNTB1 SNTB2 SNW1 SNX17 SNX2 SNX27 SON SORBS3 SOWAHC SP1 SPAG1 SPAG9 SPATA1 SPECC1L SPEN SPHK2 SPINDOC SPIRE1 SPIRE2 SPTAN1 SPTBN1 SQSTM1 SRCAP SRF SRFBP1 SRP72 SRPK1 SRRM1 SRRM2 SRRT SRSF1 SRSF10 SRSF11 SRSF12 SRSF2 SRSF3 SRSF4 SRSF5 SRSF6 SRSF7 SRSF8 SRSF9 SSB SSH1 SSH2 SSH3 SSR1 SSRP1 SSX2IP ST13 STAG1 STAG2 STARD3NL STAU1 STIM1 STIP1 STK10 STK11 STK11IP STK26 STK3 STK39 STMN1 STOML2 STRIP1 STRN STRN3 STRN4 STT3B STUB1 STX4 STX7 STXBP5 SUB1 SUDS3 SUFU SUGP1 SUMO1 SUN2 SUPT5H SUPT6H SURF6 SUZ12 SVIL SYAP1 SYMPK SYNE1 SYNE2 SYNJ1 SYNM SYNRG SZRD1 TACC3 TADA3 TAF12 TAF15 TAF3 TAF9B TAGLN2 TALDO1 TANC2 TASOR TBC1D10B TBC1D22A TBC1D24 TBC1D2B TBC1D4 TBCB TBX18 TBX2 TBX5 TCEA1 TCEAL3 TCEAL4 TCF20 TCF3 TCOF1 TDRP TEAD3 TERF1 TERF2 TERF2IP TFAM TFAP4 TFIP11 TFPT TGFBRAP1 TGOLN2 TGS1 THOC1 THOC2 THOC5 THRAP3 TIAM1 TICRR TIMELESS TJAP1 TJP1 TJP2 TK1 TLE1 TLE3 TLE4 TLN1 TMEM132E TMEM184B TMEM201 TMEM214 TMEM230 TMEM87A TMF1 TMPO TMX1 TNFAIP8 TNFRSF21 TNIK TNRC18 TNRC6B TNS3 TOE1 TOM1 TOM1L1 TOMM22 TOMM70 TOP1 TOP2A TOP2B TOPBP1 TOPORS TOR1AIP1 TOX4 TP53 TP53BP1 TP53BP2 TP53I11 TP53RK TPD52 TPD52L2 TPI1 TPMT TPPP TPR TPX2 TRA2A TRA2B TRAFD1 TRIM2 TRIM24 TRIM28 TRIM33 TRIP10 TRIP11 TRIP12 TRIR TRMT1L TRRAP TRUB1 TSC2 TSC22D4 TSLIG2 TSSC4 TTC33 TTF1 TTK TTLL12 TUSC1 TUSC2 TXLNA U2AF1 U2AF2 U2SURP UBA1 UBA2 UBAP2L UBE2E1 UBE2J1 UBE2J2 UBE2O UBL7 UBN1 UBR4 UBR5 UBXN1 UBXN7 UFL1 UIMC1 UNG UNK UPF3B USO1 USP15 USP16 USP20 USP24 USP36 USP39 USP42 USP47 USP7 UTP14A UTP18 UTP20 UTP3 VAMP4 VCAN VCL VDAC2 VENTX VIM VIRMA VPS35 VPS4B VPS50 VPS51 VRK3 WAC WAPL WASHC2C WDCP WDFY3 WDHD1 WDR26 WDR3 WDR33 WDR4 WDR43 WDR44 WDR59 WDR62 WDR70 WDR74 WDR77 WDTC1 WIPI2 WIZ WNK1 WRAP53 WRNIP1 WWC2 XPO4 XRCC1 XRCC4 XRCC6 XRN1 XRN2 YAP1 YBX1 YBX3 YEATS2 YIF1B YIPF2 YJU2 YTHDC1 YTHDC2 YWHAE YY1 ZBBX ZBED4 ZBTB21 ZBTB3 ZBTB44 ZBTB7A ZC3H11A ZC3H13 ZC3H14 ZC3H18 ZC3H4 ZC3HAV1 ZC3HC1 ZCCHC8 ZDHHC5 ZEB1 ZFC3H1 ZFHX3 ZFP91 ZFR ZFYVE19 ZHX3 ZKSCAN8 ZMYM4 ZMYND8 ZNF106 ZNF148 ZNF185 ZNF217 ZNF316 ZNF318 ZNF326 ZNF460 ZNF469 ZNF503 ZNF512B ZNF513 ZNF580 ZNF592 ZNF608 ZNF609 ZNF629 ZNF638 ZNF639 ZNF652 ZNF655 ZNF687 ZNF703 ZNF711 ZNF732 ZNF740 ZNF768 ZNF777 ZNF800 ZNF830 ZNF880 ZNRF2 ZRANB2 ZSCAN18 ZSCAN29 ZSWIM8 ZYX ZZEF1
Column: mmc4.xlsx-Sheet1-Gene_names
Caption: Dataset S3

Genes (61): ACIN1 AGFG1 AKAP12 ALKBH5 ARHGAP21 ATRIP BAIAP2L1 BOD1L1 CAD CDK16 CEP170 CLASP1 CLN6 CTNNB1 CXADR DDX17 EIF4G2 EMD EML3 ENSA EPB41L3 EXOC7 FCHO2 FLNC H1-4 HECTD1 HMGN1 IRS2 KIF21A LARP1 LASP1 MAP4 MARK2 MATR3 MICALL1 NFXL1 OSBPL11 PANK2 PFKL PLCG1 POLA1 PPFIA1 RAF1 RBM14 RBM34 RIF1 RPS6 SCRIB SEC22B SEPTIN9 SLC38A1 SORBS3 SSR3 STMN1 TAB2 TBC1D15 WWP2 ZC3H11A ZC3HAV1 ZFC3H1 ZMYM4
Column: mmc3.xlsx-bPAC-Endo_bPAC-PM-Gene
Caption: Dataset S2

Genes (80): ACIN1 AGFG1 AKAP12 AKT1S1 ALKBH5 AP3D1 ARID3A BAIAP2L1 C1orf226 CAD CDC42BPA CDCA3 CEP170 CLASP1 CLASP2 CXADR DDX17 DOCK7 EEF2 EIF4ENIF1 EIF4G2 EMD EML3 ENSA EPB41L3 ERC1 EXOC7 FCHO2 FLNC H1-4 HBS1L HECTD1 IRS2 KIF18B KIF21A LASP1 LSR MAP1B MARK2 MATR3 MICALL1 NCBP1 NUMA1 OSBPL11 PALM PANK2 PHF3 PHLDB2 PLCG1 PLEKHA5 PNN POLA1 PPFIA1 PRKAA1 RAB12 RBM14 RBM34 ROBO1 RPS6 SCRIB SEC22B SEPTIN9 SMARCA4 SMARCAD1 SRRM2 SSR3 STIM1 STMN1 TACC3 TASOR TBC1D15 TBC1D4 TOM1L2 UBAP2L WWP2 ZC3H11A ZC3HAV1 ZFC3H1 ZMYM4 ZMYND8
Column: mmc3.xlsx-bPAC-Cyto_bPAC-PM-Gene
Caption: Dataset S2

Paper: PMC8294583
